Paper: PMC10558412
Gene lists read by software from the paper's tables and supplementary files (Rummagene). Names were converted to human gene symbols, whatever the organism studied; row order is not kept.

Column: 18_2023_4968_MOESM3_ESM.xlsx-Sheet1-Unnamed_6
Caption: cells also presented an aberrant distribution of lamin B1 (Fig. 2F, G, Supplementary Fig. **S3**)  Supplementary file3 (XLSX 18 KB)
Genes (139): ZNF268, SLC16A1, POLR3G, DDIT3, ZNF549, WDR73, TREML2, TRMT5, ZNF512, ARV1, ZMPSTE24, CRYZ, NCOA5, ALKBH8, BORCS7, F2RL2, ZNF480, CAMK1D, MALT1, ARG2, UTP15, DDX27, SMPD3, GPER1, CERCAM, KDM7A, IGLL1, ACSF2, BNIP3, LAMTOR3, ERI1, XPO6, CD48, AZI2, UNC13A, ATP2B1, CTDSPL, RIOK1, UBR4, ABCC1, OR9G4, CCNG2, HSPA5, PSMG1, CYP4V2, CTSH, EBF3, ABCG1, HDAC4, ZNF483, MFSD1, TM2D2, ALG8, NLN, TSNAX, KIF9, CORO2B, PIGW, RIF1, MOSPD1, CD27, TMEM87A, TPM1, MANF, BAG1, CDK12, SLC9B2, SAMD4A, PRIM2, CCR8, HS6ST1, TLR7, UBXN8, UTP20, FGD5, PYROXD1, GTF3C6, PUS7, ZNF416, CARMIL1, PHLPP2, PDCD5, SAMD15, MAPDA, ALG6, NOC3L, SMIM24, DAAM2, CHST11, BCLAF1, LRRC66, HBP1, PREX1, IRAG2, LMAN2L, ODF2L, CACNA2D4, SDHAF1, TASOR2, ITGB1BP1, ESF1, ARPP21, ARHGAP1, ATP1B3, DNAAF9, LTV1, ARSB, IDE, HAPLN2, IFRD1, XCL1, TDRKH, SLC25A13, C4orf36, TBX15, TLX1, CREB3L3, YPEL5, SAMD13, ATP7B, BCCIP, EDN2, ARMC10, SYNE1, RBM28, CSTF2, ERMAP, GTF2H5, SLC27A2, EIF3J, S100A10, ITGA3, SNRPE, LANCL2, IGF2BP2, VPS33A, JKAMP, VPS8, GLS

Column: 18_2023_4968_MOESM2_ESM.xlsx-Gene_table-Unnamed_6
Caption: altered the distribution of lamin B1 in ORM cells (Fig. 2A, and Supplementary Fig. **S2**)  Supplementary file2 (XLSX 46 KB)
Genes (570): MAPK8IP2, GBP1, SLC22A23, OR52E6, TBCEL, DLGAP5, AURKB, EMB, SYT3, CTSS, UQCC6, XYLB, OSBPL1A, IL17C, PPP2R2A, PRKCA, CKS2, NRROS, H3C10, COX20, TEX29, GAS2, NDUFAB1, MBOAT1, USP20, ATP13A3, FKBP7, KPLCE, TTC34, ATAD2B, CALCOCO1, KAT5, HUNK, TPPP2, NRXN3, HMMR, ARHGAP1, TXNDC17, PIERCE1, PSMD8, USP44, CLPTM1L, CDK14, CDH4, UST, TPX2, WDR5, POLI, DIO2, MTM1, CEBPE, SMPD4, ABCF2, MT2A, COL27A1, RAB37, CAST, ZNF33A, KBTBD11, SF3A1, DHRSX, DGCR8, EFHC1, PIGU, NR4A1, H1-4, PRR23C, GALE, KLHL2, PEF1, LAPTM5, TRIM69, CYP26B1, APBA1, PTTG1, MIA2, KIAA1549, C8orf33, NOD1, PRAME, MAPK10, SGTA, FDX2, CCDC136, CD46, CD1E, RBIS, SOAT1, SEC22B, BST2, CDH11, HADHA, DOCK11, CPT2, RFWD3, NFS1, POP7, RHEX, SRP72, DUX4, SNX14, XBP1, N4BP2, WDR25, CENPE, WIPI1, TRAK2, IGFBP2, CREM, IGSF8, CBS, CDC20, H2BC13, EZH2, CST2, MT1A, GPN3, ACSF3, ZBTB9, CRELD1, C2CD5, IL31RA, PJVK, CCNA2, SF3B5, IER5L, AFDN, TUBB4B, POGZ, TCERG1, BAZ2B, RNF126, MRPS24, CNP, LSAMP, CHD1L, SF3A2, GOLGA6L4, GRIA1, SLC44A5, PRDM10, ESRP1, MRPL23, SACK1D, CRTAP, CEP55, PPP1R37, CCR8, PGAM1, DDX3Y, GSX1, TTLL7, SAXO6, RALA, PPARA, POFUT2, ZNF33B, PGK1, RANGRF, SEC31B, SMIM10L1, SLC33A1, NUF2, FIG4, ATRNL1, HACD4, GSDME, CDCA2, HSP90AA1, NETO1, TIAM1, LAMTOR1, FAM162A, CCDC13, ABRACL, FRY, DNAH14, FGF9, NEGR1, INCENP, CPXM1, VPS8, ATP6V0A4, NEK6, THYN1, SLC4A8, RBCK1, C15orf40, PRPF40A, AK4, OR10T2, GHDC, CENPA, C19orf73, LAMB1, RIDA, NSD1, CENPI, NINL, SNX30, ZNF75D, CFTR, RAP1GAP, PPP2R5D, GPA33, TNFSF8, GATAD1, CLDND2, AKR1D1, GRK4, CSF1, ZNF749, ATP2B4, ZBTB16, PPP1R3E, MTCL1, ZDHHC23, HYOU1, PPP3CA, THAP10, VPS13C, DENND2B, SDHAF3, TBC1D8B, LSM14B, SLMAP, CHL1, SLC43A1, MTFR2, SLC25A27, SLC38A9, POLDIP3, WNT10B, MYO7B, TBC1D31, CORO1A, HK1, SELL, MTIF3, ENPP5, EMID1, BBS9, PARP15, KPNA2, GABRA4, COTL1, TLR3, UBE2S, DNAH17, ZNF717, JAM3, WWP1, KIF20A, ENOSF1, DOCK9, MRPL57, SNTB1, TMPRSS11E, SAMD13, CEP128, NDUFS7, CD2, TREML2, PCED1A, CST7, MTO1, GSE1, MELTF, MEGF9, ZNF12, TPTE, SELENON, P2RX1, HGSNAT, CCND2, SZRD1, CD53, CLEC2D, BIN2, CIDEC, SYK, DISP2, KRTAP5-11, KCTD18, ASIC1, GSTM2, SPAG5, AFF3, ARMCX4, ZNF775, MRPL14, APBA2, DDX5, OR2T5, PRKCQ, IL16, MSI2, TK2, CCNF, GEMIN2, CDCA5, TMEM87B, PLCH1, KIF27, MRPS12, LPCAT2, CLIP4, CLEC4A, LONRF1, TMSB10, SFT2D2, EPHX2, HRAS, PPDPF, ACADM, CECR2, CCNB2, TOR1AIP2, COX19, CDK1, SF3B2, PRKCB, MAP1S, ELF1, UBE2C, BHLHE40, DRG1, CKAP2L, DCLRE1B, NABP2, ZNHIT2, ERAP1, PDIA4, ACTG2, TRIM49B, NOL6, CXorf49B, TRAF5, NSF, KBTBD8, GOLGA6L10, SCAND1, LRIT3, ATP5ME, FHL1, ZNF721, RPS6KA2, PDIA3, PDIA6, METTL16, PKM, ALOX15B, PPP1R3B, MAPK4, COA3, PLAC8L1, MRPL17, DNTT, PRM2, COPS9, ALG12, RNH1, MON2, ZNF875, GIMAP6, PLEKHO2, BBS4, PSRC1, FAM110C, MEX3A, SLC46A3, HSPA5, RAB30, BAD, GORAB, PCMTD2, ARFGEF1, CCDC85C, S100Z, FHDC1, TACC3, ALG6, ACTR8, HUS1B, NNT, TMC8, PREX2, ANKRD37, CRELD2, CUL4A, ZNF524, SPNS3, KIF23, PCDH20, TMX4, MFSD6, TBCK, SERINC5, USP7, DCAF4L1, H2AC8, GASK1A, NRDE2, HSF2BP, FBXO43, DNAJC3, CDKN3, PCNX2, NDUFA10, SLC6A9, EPHA3, RHBDD2, GABPB2, TSR1, NUSAP1, USP10, GRAP, NRIP3, CHAC2, RWDD2A, CDCA3, CKMT1A, SLC66A2, KLK4, ELK3, SCRN1, SURF2, ARPP21, PPP6R1, ZNF682, COL6A1, TICRR, ITM2A, MERTK, INO80E, MARCHF8, GPR83, TOX2, HSPA14, ZDHHC3, PGM2L1, CIMIP5, GPI, CD63, CALR3, ST8SIA6, AURKA, KCNMA1, UBE2D3, RBL2, CBX2, THBS3, PAPOLG, OR4D1, GPR183, SPEG, TARM1, DNAJC24, KIFC1, SCN8A, SMYD3, LPAR6, ZNF829, SYNGR1, SWI5, STAU2, BOD1L1, EPSTI1, H2AC14, DNAJB6, CD1C, GLI1, HK2, GDAP1L1, MAK16, MRPL40, H2AX, TRIAP1, DPY19L3, SAMD12, MEX3D, NCLN, CD40LG, MGAT3, ABCB7, PRR4, CHI3L2, PHKB, SOX5, SYCP1, CD1B, LSM3, CCDC34, DHTKD1, TAS2R13, ZFAND1, MANF, MARCHF6, PYM1, ASS1, TOMM5, TSPAN9, MAP2K7, TMCC2, STMP1, MPI, ELOB, PXDN, USP17L15, GPR160, IRAK4, RNF181, JAK2, HNRNPLL, DNAJB11, FCGBP, KCNJ4, TRRAP, TUBGCP3, KIF18B, SMIM8, TUB, CEP152, TMEM266, ALDOA, DCHS2, KIAA0040, CHMP7, PTGDR2, ELL3, AKR1C8, RGS18, CD9, TBX19, TTC39B, PARP3, MAD2L1, ABI2, SLAMF6, HSPH1, TRIB3, ZNF638, KMT5A, TEX44, ROMO1, SDCCAG8, NCALD, SLC16A1, NUDT13, KCNN1, KPNA3, CYP51A1, ARSA, DDX39A, ASIC5, ADGRF1, DENND2D, TAS2R14, ENO1, CELF2, IFT80, RPL26L1, MIF, MRPS11, BEST1, DOCK3, OR2AK2, SEC61A1, SDF2L1, ANKRD44
